Paper: PMC11904785
Gene lists read by software from the paper's tables and supplementary files (Rummagene). Names were converted to human gene symbols, whatever the organism studied; row order is not kept.

Column: oyaf007.nxml-Table_2-Enriched_Gene
Genes (32): AKT2, ARID1A, ATM, BRCA1, BRCA2, CCND1, CCND2, CCNE1, CDK6, CHEK2, DNMT3A, ERBB2, FGFR1, GATA6, GNAS, KDM5A, KDM6A, KMT2C, KMT2D, LRP1B, MAP2K4, MTAP, MYC, PIK3CA, RB1, RNF43, SF3B1, SMAD4, STK11, TP53, U2AF1, ZNF703
